Paper: PMC12288288
Source: Rummagene, which extracts columns of genes from supplementary tables. Genes are given as human symbols even where the study used another organism, and not in the table's order.

Column: 12916_2025_Article_4231.nxml-Table_5-Unnamed_0
Genes (7): CCL2, IL10, IL15, IL1RN, IL2, IL4, VEGFA
